Paper: PMC9160815
Source: Rummagene, which extracts columns of genes from supplementary tables. Genes are given as human symbols even where the study used another organism, and not in the table's order.

Column: CAM4-11-2329-s004.xlsx-Sheet1-Table_S5_174_hypoxia-associated_differentially_expressed_genes_in_TCGA-GEO_cohort
Caption: identified between clusters A and B, using the limma R package (Figure 2E,F; Table **S5**)  Table S5  Click here for additional data file
Genes (174): AASS, ABAT, ABCA6, ABCA8, ABCB11, ABCB4, ACSL4, ADH1A, ADH1B, AFM, AFP, AGXT, AKR1D1, AKR7A3, ALDH1L1, ALDH6A1, ALDOB, ANGPTL4, ANXA10, AOX1, APCS, APOC3, APOF, AQP9, AR, ARG1, ARID3A, ASNS, AURKB, AZGP1, BAAT, BAMBI, BHMT, BIRC5, C6, C7, C8A, C8B, C9, CA9, CCL16, CCL20, CCNB1, CCNB2, CD14, CD24, CDC20, CDKN3, CDO1, CENPA, CENPM, CES2, CFHR4, CFHR5, CKS2, CLGN, CPS1, CTH, CYP1A2, CYP2A6, CYP2B6, CYP2C8, CYP2C9, CYP3A4, CYP4A11, CYP4F2, CYP7A1, DAO, DCN, DCXR, DKK1, DNASE1L3, DUSP1, DUSP9, EFEMP1, EHHADH, F11, F12, F13B, F9, FABP4, FBP1, FCN3, FETUB, FMO3, FTCD, G6PD, GADD45B, GBA3, GCGR, GHR, GLS2, GLYAT, GNMT, GPC3, GPLD1, GSTA1, GYS2, HAMP, HAO1, HAO2, HGD, HGFAC, HMGCS2, HP, HPD, HPR, HPX, HRG, HSD11B1, HSD17B6, IGF2BP2, IGF2BP3, IGFBP1, IGFBP2, INSIG1, KNG1, LECT2, LUM, MASP2, MDK, MEP1A, MMP12, MMP9, MYBL2, NAT2, NCAPG, NR1I2, NR1I3, OGDHL, OTC, PAFAH1B3, PCK1, PDK4, PDZK1IP1, PEG10, PFKFB1, PLA2G2A, PLG, PON1, PON3, PPARGC1A, PTTG1, RDH16, ROBO1, RRM2, S100P, SDS, SEC14L2, SERPINC1, SLC10A1, SLC1A1, SLC22A1, SLC25A15, SLC27A2, SLC27A5, SLC38A4, SLCO1B1, SLPI, SPHK1, SPINK1, SPP1, SPP2, SRD5A2, SULT2A1, TAT, TOP2A, TPX2, TSC22D3, TTK, TTR, UGT2B15, UPB1, XDH

Column: CAM4-11-2329-s002.xlsx-Sheet1-Unnamed_1
Caption: the genes in the TCGA‐GEO cohorts, the expression of 193 FRGs was obtained (Table **S2**)  Table S2  Click here for additional data file
Genes (192): ABCC1, ACSL3, ACSL4, ACVR1B, AGPAT3, AKR1C1, AKR1C3, ALB, ALOX12, ALOX12B, ALOX15, ALOX15B, ALOX5, ALOXE3, ANGPTL7, ASNS, ATF3, ATF4, ATG16L1, ATG3, ATG5, ATG7, ATM, ATP6V1G2, AURKA, BACH1, BAP1, BECN1, BID, BMAL1, BNIP3, BRD4, CA9, CAPG, CAV1, CBS, CD44, CDKN1A, CDKN2A, CDO1, CEBPG, CHAC1, CHMP5, CHMP6, CS, CXCL2, CYBB, DDIT3, DDIT4, DNAJB6, DPP4, DRD4, DRD5, DUOX1, DUOX2, DUSP1, EGFR, EIF2S1, ELAVL1, ENPP2, EPAS1, FADS2, FBXW7, FH, FLT3, FTH1, FTL, G6PD, GABARAPL1, GABARAPL2, GCH1, GCLC, GDF15, GLS2, GOT1, GPX2, GPX4, HAMP, HELLS, HERPUD1, HIC1, HIF1A, HMGB1, HMOX1, HNF4A, HRAS, HSD17B11, HSF1, HSPA5, IDH1, IFNG, IL33, IL6, ISCU, JUN, KEAP1, KLHL24, KRAS, LAMP2, LONP1, LPIN1, MAP3K5, MAPK1, MAPK14, MAPK3, MAPK8, MAPK9, MT1G, MT3, MTDH, MUC1, MYB, NCF2, NCOA4, NF2, NFE2L2, NFS1, NGB, NOX1, NOX3, NOX4, NOX5, NQO1, NRAS, OXSR1, PANX1, PCK2, PEBP1, PHKG2, PIK3CA, PML, PRDX1, PRDX6, PRKAA1, PRKAA2, PSAT1, PTGS2, RB1, RELA, RGS4, RIPK1, RPL8, RRM2, SAT1, SCD, SCP2, SETD1B, SIRT1, SLC1A4, SLC1A5, SLC2A1, SLC2A3, SLC2A6, SLC2A8, SLC38A1, SLC3A2, SLC7A11, SLC7A5, SNX4, SOCS1, SP1, SQSTM1, SRC, STAT3, STEAP3, STMN1, TF, TFAP2C, TFR2, TFRC, TGFBR1, TLR4, TMBIM4, TNFAIP3, TP53, TRIB3, TSC22D3, TXNIP, TXNRD1, UBC, ULK1, ULK2, VDAC2, VEGFA, VLDLR, WIPI1, WIPI2, XBP1, YWHAE, YY1AP1, ZFP36, ZNF419

Column: CAM4-11-2329-s008.xlsx-Sheet1-Table_S4_The_gene_sets_used_in_this_work_for_marking_each_TME_infiltration_cell_type
Caption: obtained to compare the level of immune infiltration between the two risk groups (Table **S4**)  Table S4  Click here for additional data file
Genes (653): ABAT, ABCA1, ABCB1, ABCD1, ABTB1, ACADM, ACP5, ACTG1, ACTR3, ADA2, ADAM28, ADAM8, ADAMTS12, ADAMTS3, ADGRE1, ADGRE3, ADRM1, AHCYL1, AHCYL2, AHSA1, AIF1, AIM2, AKNA, AKR7A3, AKT3, ALCAM, ALDH1A2, ALDH3A2, ALDH9A1, ALOX15, AMPD2, AMT, ANK1, ANKRD22, ANXA5, APOBEC3A, AQP9, ARHGAP15, ARHGAP25, ARL1, ASB2, ASGR1, ASGR2, ATIC, ATP5F1A, ATP5F1B, ATP5MG, ATP6V1A, ATP6V1B2, AXL, B3GALNT1, B3GALT2, B3GAT1, BACH2, BASP1, BBS12, BCL11B, BCL2, BCL2L1, BCL6, BIRC3, BIRC5, BLK, BRIP1, BST1, BST2, BTN2A2, BTN3A2, BTNL8, C1GALT1C1, C1QB, C1QC, C1orf162, C1orf54, C2CD4A, C2CD4B, C5AR2, C5orf15, CA2, CALD1, CAMTA1, CAPG, CAPZA1, CARD8, CASP5, CBX6, CCDC88A, CCL1, CCL13, CCL14, CCL18, CCL20, CCL21, CCL23, CCL26, CCL3L1, CCL3L3, CCL4, CCL5, CCNA1, CCNB1, CCR2, CCR7, CCR9, CCT6B, CD101, CD109, CD14, CD151, CD180, CD19, CD1D, CD2, CD200, CD207, CD209, CD22, CD27, CD300LB, CD300LF, CD302, CD33, CD36, CD37, CD38, CD3D, CD3E, CD3G, CD4, CD40, CD47, CD48, CD52, CD53, CD59, CD6, CD68, CD69, CD7, CD70, CD72, CD79B, CD83, CD84, CD86, CD8A, CD96, CDA, CDC25C, CDC5L, CDC7, CDH2, CDH3, CDHR1, CDK5, CDK5R1, CEACAM3, CEACAM8, CEBPA, CENPF, CETN3, CFHR3, CFL1, CFP, CHRM3, CHST12, CHST15, CLEC10A, CLEC17A, CLEC1A, CLEC4A, CLEC4C, CLEC5A, CLEC7A, CLEC9A, CLIC2, CLIC3, CLTB, CMA1, CNPY3, CNPY4, CNR1, CNR2, COL23A1, COL4A4, COL5A3, COX7A2L, CPA3, CPM, CR2, CREB1, CREB3L4, CREB5, CRTAM, CRTC2, CRTC3, CRYBB1, CSE1L, CSF1, CSF1R, CSF2, CSF2RA, CSF3R, CSNK2A2, CSRP2, CSTA, CSTB, CTBS, CTPS1, CTSD, CTSG, CTSS, CTSZ, CXCL1, CXCR1, CXCR2, CXCR4, CXCR6, CYBB, CYP27A1, CYP27B1, CYRIA, CYTH1, DAB1, DAB2, DACH1, DAPK1, DAPK2, DAXX, DAZAP2, DBNL, DCAF12, DDX17, DDX55, DEPDC5, DGKH, DHFR, DLC1, DLEU7, DLL4, DNAJC12, DOC2B, DPP4, DPYD, DRC2, DUSP14, DUSP2, DUSP6, DYNLL1, DYRK2, EGR3, EIF1, EIF3M, EIF4A1, ELMOD3, EMP1, EMP3, ENC1, ENG, ENTPD5, ERBB3, ESCO2, ETS1, EVI5, EXO1, EXOC6, F11R, F12, FABP1, FABP5, FADD, FASLG, FBXO30, FCAR, FCGR1A, FCGR2A, FCGR2B, FCGR2C, FCGR3A, FCN1, FCRL1, FCRL2, FCRL3, FCRL5, FCRLA, FERMT3, FES, FFAR2, FGF18, FGF2, FN1, FOSB, FOSL1, FOXP3, FPR1, FPR2, FRAT2, FRMD4A, FST, FSTL1, FTL, FUCA1, FURIN, FUT4, FUT5, FZD2, FZR1, GAB3, GABARAP, GASK1B, GATA2, GATA3, GATM, GBP3, GEMIN6, GFPT2, GIPR, GLS2, GMPR, GNAI1, GNG7, GNLY, GPR137B, GPR18, GPR183, GPR25, GPR27, GPR65, GPRC5C, GPSM3, GPT2, GPX1, GRB2, GREM2, GRIN1, GSTA4, GZMA, GZMH, GZMK, HAL, HAVCR1, HDAC9, HDC, HDGFL2, HELLS, HEY1, HIGD1A, HIVEP2, HK3, HLA-DOB, HLA-DQA1, HLA-DQA2, HLA-E, HNMT, HOXA1, HRH1, HS2ST1, HS3ST1, HSD11B1, HSPA4, HSPA6, HSPB6, HTR2B, HUNK, HVCN1, IARS1, ICAM2, ICAM3, IDH3A, IFT80, IGF1, IGF2, IGFBP5, IGSF6, IKZF1, IL10RB, IL12A, IL17A, IL17C, IL17F, IL17RA, IL17RC, IL17RE, IL18BP, IL21R, IL23A, IL26, IL2RB, IL32, IL3RA, IL4R, IL5RA, ILDR1, INKA2, INPP5F, IRAG2, IRF1, ISM2, ITGA2B, ITGA4, ITGA9, ITGAL, ITGAM, ITGB4, ITIH2, ITK, IVNS1ABP, KANK2, KDM4C, KIF11, KIR2DL1, KIR2DL2, KIR2DL3, KIR2DS1, KIR2DS2, KIR2DS4, KIR2DS5, KIR3DL1, KIR3DL2, KIRREL3, KLHL21, KLHL7, KLRC1, KLRF1, KLRG1, KNTC1, KRT23, KRT80, KRT86, L1CAM, LAIR2, LAMC1, LAMP2, LAMP3, LCK, LCORL, LDB3, LGALS1, LGMN, LILRA5, LILRB5, LIPA, LMNB1, LONRF3, LRP1, LRRC32, LRRC42, LST1, LTC4S, MAGED1, MAK, MAN1B1, MAPK7, MARCKSL1, MARCO, MBP, MC5R, MDH1, METRNL, METTL21A, MFAP3L, MGAM, MICA, MICAL3, MICB, MINPP1, MLST8, MMD, MMP12, MMP15, MMP25, MNDA, MOCOS, MPL, MPZL1, MRC1, MS4A1, MS4A2, MS4A6A, MSRB1, MYL6B, NAA16, NCAM1, NCF1, NCR1, NCR2, NFATC2IP, NIBAN3, NKG7, NME8, NOS2, NOTCH3, NPL, NR4A3, NRP1, NRP2, NUCB2, NUF2, OFD1, OGT, OSBPL1A, P2RX5, P2RY10, P2RY14, PARVG, PDCD1, PDCD1LG2, PDCD6, PDE4B, PDE6C, PDIA4, PDPN, PELO, PHLDA1, PHRF1, PIK3IP1, PILRA, PKD2L2, PLA2G4A, PLAU, PLEK, PNOC, PNPLA6, PORCN, PQBP1, PRC1, PRDX1, PROK2, PRSS23, PSAP, PSAT1, PSMC4, PTGDR2, PTGER2, PTGES2, PTGIR, PTGS2, PTRH2, RAB1A, RAB27B, RAB38, RAE1, RAET1E, RALB, RBMS3, RCSD1, RDX, RETNLB, RETREG1, RGS1, RGS16, RHOA, RNASE2, RNASE3, RNF125, RNF141, RPL37A, RPS24, RPS7, RPS9, RRAGD, RRP12, RTKN2, RUBCN, RYR1, S100A12, S100A4, S100A8, S100A9, SAMSN1, SAV1, SDCBP, SEC14L1, SELE, SELL, SELP, SERTAD2, SH2D6, SH3KBP1, SIGLEC10, SIGLEC5, SIGLEC7, SIGLEC8, SIGLEC9, SIRPA, SIT1, SKAP1, SLA, SLAMF9, SLC15A3, SLC18A2, SLC25A37, SLC35B3, SLC6A4, SLC7A7, SMCO4, SNURF, SP100, SPCS3, SPIB, SPP1, SRA1, ST3GAL6, ST8SIA4, STAB1, STAC, STAP1, STEAP4, SYNM, TACSTD2, TAGAP, TBX21, TCL1A, TEX264, THBD, THUMPD2, TIGIT, TIMM13, TLR8, TMBIM6, TMED2, TMPRSS3, TNFAIP2, TNFRSF10C, TNFRSF17, TNFRSF1A, TNFRSF6B, TNFSF14, TNIP2, TOGARAM2, TRAF1, TRAF3IP2, TRAT1, TREM1, TREM2, TREML1, TREML4, TSLP, TXNIP, TYRO3, UBASH3A, UBD, UPK3A, UPP1, VCAM1, VNN1, VNN2, WNT5B, XPO6, YBX2, ZAP70, ZCCHC2, ZEB2

Column: CAM4-11-2329-s009.xlsx-Sheet1-Table_S7_Univariate_Cox_regression_analysis_of_114_intersection_genes
Caption: prognosis signature (Figure 4A). Univariate Cox regression analysis screened out 112 prognostic genes (Table **S7**)  Table S7  Click here for additional data file
Genes (115): AASS, ABAT, ABCA8, ABCB4, ADH1A, ADH1B, AFM, AFP, AGXT, AKR1D1, ALDH6A1, ALDOB, ANXA10, APOC3, AQP9, ARG1, ASNS, AZGP1, BAMBI, BHMT, BIRC5, C6, C8A, C8B, CA9, CCL20, CCNB1, CD24, CDC20, CDO1, CENPM, CFHR4, CFHR5, CKS2, CPS1, CTH, CYP1A2, CYP2A6, CYP2C8, CYP2C9, CYP3A4, CYP4A11, CYP4F2, CYP7A1, DAO, DCXR, DNASE1L3, EHHADH, F11, F12, F13B, F9, FABP4, FBP1, FETUB, FMO3, FTCD, G6PD, GCGR, GHR, GLS2, GLYAT, GNMT, GPLD1, GYS2, HAO1, HAO2, HGFAC, HMGCS2, HPD, HPR, HPX, HRG, HSD11B1, HSD17B6, ID1, INSIG1, KNG1, LECT2, MASP2, MDK, MMP12, MMP9, MYBL2, NR1I3, OTC, PCK1, PDK4, PFKFB1, PLG, PON1, PON3, PPARGC1A, PTTG1, RDH16, S100P, SDS, SEC14L2, SERPINC1, SLC10A1, SLC22A1, SLC25A15, SLC27A2, SLC27A5, SLC38A4, SLCO1B1, SPHK1, SPINK1, SPP1, SPP2, SULT2A1, TAT, TTR, UPB1, XDH

Column: CAM4-11-2329-s003.xlsx-Sheet1-Unnamed_1
Caption: genes in TCGA‐GEO cohort; then, 174 hypoxia‐related genes (HRGs) were selected for analysis (Table **S1**)  Table S1  Click here for additional data file
Genes (174): ADM, ADORA2B, AKAP12, ALDOA, ALDOB, ALDOC, AMPD3, ANGPTL4, ANKZF1, ANXA2, ATF3, ATP7A, BCAN, BCL2, BGN, BNIP3L, BTG1, CA12, CASP6, CAV1, CCNG2, CDKN1A, CDKN1B, CDKN1C, CHST2, CHST3, CITED2, COL5A1, CP, CSRP2, CXCR4, DCN, DDIT3, DDIT4, DPYSL4, DTNA, DUSP1, EDN2, EFNA1, EFNA3, EGFR, ENO1, ENO2, ENO3, ETS1, EXT1, F3, FBP1, FOS, FOSL2, GAA, GALK1, GAPDH, GAPDHS, GBE1, GCK, GCNT2, GLRX, GPC1, GPC3, GPC4, GPI, GRHPR, GYS1, HACL2, HAS1, HDLBP, HEXA, HK1, HK2, HMOX1, HOXB9, HS3ST1, HSPA5, IDS, IER3, IGFBP1, IGFBP3, IL6, INHA, IRS2, ISG20, JUN, KDELR3, KIF5A, KLF6, KLF7, KLHL24, LALBA, LDHA, LDHC, LOX, LXN, MAFF, MAP3K1, MIF, MT1E, MT2A, MXI1, MYH9, NAGK, NDRG1, NDST1, NDST2, NEDD4L, NFIL3, NR3C1, P4HA1, PAM, PCK1, PDGFB, PDK1, PDK3, PFKFB3, PFKL, PFKP, PGAM2, PGF, PGK1, PGM1, PHKG1, PIM1, PKLR, PKP1, PLAC8, PLAUR, PNRC1, PPARGC1A, PPFIA4, PPP1R15A, PPP1R3C, PRKCA, PYGM, RORA, RRAGD, S100A4, SAP30, SCARB1, SDC2, SDC3, SDC4, SELENBP1, SERPINE1, SIAH2, SLC25A1, SLC2A1, SLC2A3, SLC2A5, SLC37A4, SLC6A6, SRPX, STC1, STC2, SULT2B1, TES, TGFB3, TGFBI, TGM2, TIPARP, TKTL1, TMEM45A, TNFAIP3, TPBG, TPD52, TPI1, TPST2, UGP2, VEGFA, VHL, VLDLR, WSB1, XPNPEP1, ZFP36, ZNF292

Column: CAM4-11-2329-s005.xlsx-Sheet1-Table_S6_247_ferroptosis-associated_differentially_expressed_genes_in_TCGA-GEO_cohort
Caption: cluster 2, and a total of 247 ferroptosis‐associated DEGs were identified (Figure 3E,F; Table **S6**)  Table S6  Click here for additional data file
Genes (247): AASS, ABAT, ABCA8, ABCB4, ABCC1, ACOX2, ADH1A, ADH1B, AFM, AFP, AGR2, AGXT, AHSG, AKR1B10, AKR1D1, ALDH3A1, ALDH6A1, ALDH8A1, ALDOA, ALDOB, ANGPTL3, ANXA10, ANXA2, AP1M2, APOA1, APOC3, AQP9, ARG1, ASNS, ASPH, ATP1B3, AZGP1, BACE2, BAMBI, BDH1, BHMT, BIRC3, BIRC5, C6, C8A, C8B, CA9, CABYR, CAPG, CCL20, CCNB1, CD24, CDC20, CDO1, CENPM, CEP55, CFHR2, CFHR4, CFHR5, CKS2, CLDN14, CLDN4, CLIC1, CPN2, CPS1, CRP, CTH, CTSC, CXCL1, CXCL5, CXCL6, CYP1A2, CYP2A13, CYP2A6, CYP2C8, CYP2C9, CYP2D6, CYP2E1, CYP3A4, CYP4A11, CYP4F2, CYP4F3, CYP7A1, DAO, DCXR, DNASE1L3, EHHADH, EPHX2, EPS8L3, ETNK2, F11, F12, F13B, F7, F9, FABP4, FBP1, FCER1G, FETUB, FLNC, FMO3, FMO4, FTCD, FXYD1, G6PD, GCGR, GCNT3, GHR, GLS2, GLYAT, GNMT, GPLD1, GPX2, GYS2, HAO1, HAO2, HGFAC, HLA-DMA, HMGA1, HMGCS2, HMOX1, HPD, HPR, HPX, HRG, HSD11B1, HSD17B6, HSPB8, IER3, IGFALS, INSIG1, ITIH1, ITIH2, KCNJ8, KIF2C, KLKB1, KNG1, KRT19, KRT23, LAPTM4B, LCN2, LECT2, LGALS3BP, LHFPL2, LY6E, LY96, MASP2, MDK, ME1, MMP12, MMP7, MMP9, MSC, MYBL2, MYC, NCF2, NDRG1, NQO1, NR1I3, NRCAM, NTS, OTC, PBLD, PCK1, PCK2, PDK4, PFKFB1, PFKP, PFN2, PGC, PHLDA2, PIPOX, PLG, PON1, PON3, PPARGC1A, PPP1R1A, PROZ, PTTG1, PYCARD, RBP4, RDH16, REG1A, RGS1, RGS2, RIPK2, RPS4Y1, S100A11, S100A4, S100A6, S100A9, S100P, SDS, SEC14L2, SERPINA4, SERPINA5, SERPINA6, SERPINC1, SERPIND1, SFN, SLC10A1, SLC17A2, SLC17A4, SLC1A5, SLC22A1, SLC22A7, SLC25A15, SLC27A2, SLC27A5, SLC2A2, SLC38A1, SLC38A3, SLC38A4, SLC39A4, SLC6A1, SLC6A12, SLC6A8, SLCO1B1, SOX4, SOX9, SPHK1, SPINK1, SPINT1, SPP1, SPP2, STEAP1, STK39, SULT2A1, TAT, TESC, TFF2, TFR2, TGM3, TIMP1, TKT, TM4SF1, TMC5, TMED3, TMPRSS6, TMSB10, TNFRSF21, TREM2, TRIP13, TSPAN8, TTR, TXNRD1, TYROBP, UCHL1, UPB1, VNN2, XBP1, XDH
